Source: Rummagene, which extracts columns of genes from supplementary tables. Genes are given as human symbols even where the study used another organism, and not in the table's order.

Genes (11): ACTA2, CCN2, CDH1, CDH2, COL1A1, COL3A1, DPP4, FN1, GAPDH, RPS18, VIM
Column: v1.xml-Table_2-Gene

Paper: PMC13538610
